Paper: PMC9978104
Source: Rummagene, which extracts columns of genes from supplementary tables. Genes are given as human symbols even where the study used another organism, and not in the table's order.

Column: Table_1.xlsx-figure-5-Raw_data_on_co-expression_of_USP20_with_immune_checkpoints
Caption: correlation analysis (https://discover.nci.nih.gov/cellminer) (22). The gene expression and anti-tumor drug data are shown in **Table S1**  Click here for additional data file
Genes (48): ADORA2A BTLA BTNL2 CD160 CD200 CD200R1 CD244 CD27 CD274 CD276 CD28 CD40 CD40LG CD44 CD48 CD70 CD80 CD86 CTLA4 HAVCR2 HHLA2 ICOS ICOSLG IDO1 IDO2 KIR3DL1 LAG3 LAIR1 LGALS9 NRP1 PDCD1 PDCD1LG2 TIGIT TMIGD2 TNFRSF14 TNFRSF18 TNFRSF25 TNFRSF4 TNFRSF8 TNFRSF9 TNFSF14 TNFSF15 TNFSF18 TNFSF4 TNFSF9 USP20 VSIR VTCN1
